Paper: PMC9746316
Source: Rummagene, which extracts columns of genes from supplementary tables. Genes are given as human symbols even where the study used another organism, and not in the table's order.

Column: main.nxml--Target_mutation
Genes (8): CDKN2A EGFR GNAS KIT KRAS PIK3CA SMAD4 TP53
